Paper: PMC10881368
Source: Rummagene, which extracts columns of genes from supplementary tables. Genes are given as human symbols even where the study used another organism, and not in the table's order.

Column: main.nxml-Table_2-Gene_id; main.nxml-Table_2-Ensemble_id; mmc3.xlsx-Sheet1-The_Primers
Genes (8): MYO1F, TIPE2, POU2F2, TNFSF13B, NCF4, FMNL1, SLAMF1, CYTH4

Column: mmc2.xlsx-Sheet1-The_information_of_disulfidptosis-related_genes
Genes (87): NLN, RNH1, CNOT12, RUFY1, MYH13, SLC3A2, AAAS, NUBPL, MYH11, ACTN3, IPO4, SQSTM1, TARDBP, MYH8, MYH1, NCKAP1, ACTN4, TRIP6, MYH7B, ACTN2, DBN1, MYH9, MRPS17, GTF2I, PML, FLNB, ACTN1, MYH10, SPART, IPO7, PCBP3, TLN1, ZHX2, NSUN2, UBASH3B, BOP1, RRP1, ACTB, GYS1, FLNA, STRAP, FLNC, ARMC6, PRDX1, SMPD4, DSTN, HNRNPH3, CHCHD3, RPN1, FANCI, PCBP1, MYH7, HNRNPA3, SLC7A11, MYL6B, PRC1, TLN2, MYH2, SART3, SAMM50, DHX9, INF2, HNRNPM, HNRNPU, MYH4, HNRNPH1, PCBP2, MYH6, NDUFA11, CAPZB, CD2AP, IQGAP1, SAFB, CHD4, SAFB2, ATXN10, RPA1, NDUFS1, ANP32E, LRPPRC, MYH14, MYL6, OXSM, HNRNPH2, PDLIM1, MYH3, GCN1

Column: mmc5.xlsx-black_genes-POLR2J
Genes (599): ELOB, TFPT, MRPS26, POLR1H, CYC1, MYL6, NAT14, ATP5MC1, PCYT2, SMIM26, MPST, TMEM147, MACROD1, DDX49, NDUFB9, RPL10A, NDUFA1, TMEM208, UCHL3, FKBP8, FAM174C, S100A16, PAXX, ISG15, LSM10, PRAP1, PPIA, RPS12, MISO1, RPL21, MCRIP2, PSMC5, CYBA, TRIR, GADD45GIP1, NUTF2, EXOSC1, ISY1, MCRIP1, MRPL36, MANF, NAPRT, PSMC3, UBL5, MAF1, RPS24, C19orf53, CCNQ, NDUFB8, MRPL27, COMMD4, PIGU, VPS28, ADAP1, SERF2, CCDC12, CORO1B, SERGEF, RPL41, MRPL54, SIL1, SMPD2, RPL19, FBXL15, UBA52, ARPC1A, COPE, PSMC4, BOLA2B, POLA2, SNRPA, COX14, CFL1, EIF3E, NR2F6, LAMTOR5, ISOC2, VEGFB, RPS19, MRPS34, SURF2, TMED3, UQCR11, C12orf57, RANGRF, PPIB, RCN1, ROMO1, NDUFB4, MAP2K2, HCFC1R1, PEX16, PLEKHJ1, HCST, RPL27A, TMEM160, SLC25A39, TRAPPC6A, MALSU1, VAMP8, PSMD4, TMEM256, MBD3, ATP5PD, NXT1, RPL8, RNPEPL1, MGMT, CWC15, SAC3D1, REX1BD, ATP6V0E1, THAP3, TALDO1, SNRNP35, SNRPF, RFXANK, MMP24OS, GFUS, COMT, NANOS3, RPLP0, GSTO1, NDUFA9, SLC61A1, ATP5MC2, TSSC4, TIMM17B, MZT2B, PRADC1, TUBG1, PTGDS, RPL36, NDUFA11, NDUFB10, LSM2, ZNHIT1, SQOR, EIF3H, DCTPP1, DYNLT1, MRPL24, ZNF688, GPR137, ERP29, TMEM258, ZNHIT2, RPL28, RPL13, CDK2AP2, ARPC3, PEX39, MICOS13, RPL18A, POLR2L, TRMT112, HSPB9, ADRM1, NOC4L, ECH1, CHMP2A, MRPL34, CD151, UQCC5, COPS6, RRP7A, UXT, SMIM29, ABHD14A, ATRAID, HMOX2, SSBP1, ASPSCR1, PMF1, NDUFA8, ETHE1, R3HDM4, MRPS21, ZNF524, NDUFA2, RPL7, PSMB1, RPUSD1, MZT2A, OST4, POLR2I, YJU2, TMEM223, ANKRD39, CIAO3, SLC33A2, PFN1, YDJC, RPL26L1, RPL35A, ZNF787, ATOX1, COX7C, DBI, PHPT1, RAB34, NSUN5, RPL35, RPS9, FAU, GAMT, MRPL14, RPS16, COX17, NDUFS8, ECI1, LSM7, PYM1, JOSD2, RPL12, SELENOM, DGUOK, PDZD11, ATP5MK, ATP6V1F, S100A13, PTGES2, STX10, CAVIN3, EMG1, JTB, PPIH, CCDC167, COPRS, TMSB10, PSMA1, UQCC3, MRPS12, SMIM1, MRPL55, CST6, DRAP1, COX8A, NABP2, RPL23A, LAMTOR2, NDUFB11, FAM89B, NEDD8, RPL39, RHOD, MTLN, TXNL4A, BSG, RPS19BP1, HIGD2A, COPS9, GTF3A, AP2S1, ALKBH7, CHCHD1, BUD23, NTHL1, ZNF205, RPS21, FLYWCH2, RNF181, SS18L2, HSPBP1, GPX4, SHARPIN, B4GALT7, BANF1, MRPL23, G6PC3, RNF7, PAFAH1B3, ATP5F1D, BCL7C, PRDX5, PTRHD1, NME3, MRPL2, CHCHD10, EXOSC4, MPV17L2, RPL14, VKORC1, ATP5MJ, DGCR6L, ORAI3, BORCS6, TIMM13, SNRNP25, RPL37, RPS11, CLTB, NDUFS5, LAMTOR4, ATP5PO, CIAO2B, CLPP, NDUFB1, NCBP2AS2, DNPH1, RBM42, SDF2L1, NR2C2AP, NMRAL1, DNAJC4, JMJD4, CAPNS1, HSD17B10, RPS2, ARL2, H2AJ, PPP4C, PPDPF, PARL, COMTD1, EBPL, ANAPC11, RPL18, HMG20B, WDR83, CENPX, NOSIP, SEM1, COX5B, CSNK2B, TPGS1, BTF3, COX4I1, GPS1, DOHH, SSNA1, EMC9, NDUFB2, MSRB1, RUVBL2, ATP5MF, PARK7, MRPL57, SDHAF2, PSENEN, CHCHD5, COX6B1, PSMD13, H1-10, BOLA3, ARFRP1, SLC2A4RG, MRPL21, NDUFS3, TMED9, MRPL18, SEC61G, RPS28, CD63, SSR2, SNAPC2, ZDHHC12, RPL6, NDUFA12, RRAS, PRR13, TECR, RNASEH2C, C1orf122, NICOL1, DTD1, COXFA4, HSPB1, KRT10, GNG8, HSCB, APRT, PTMS, PSMB4, RABAC1, DYNLT2B, TSPO, CYB561D2, RPLP2, COMMD3, DTYMK, AGTRAP, SCAND1, COX7A2, MRPL51, RPS15, UQCR10, NAXE, NDUFA3, PRELID1, METTL23, RBX1, EIF3I, HSPE1, BBLN, B3GAT3, EDF1, NR1H2, BCAP31, MBLAC1, NDUFC1, ANTKMT, SELENOK, PGP, TEX264, NUBP2, METTL26, GFER, EIF6, YIF1A, CDC34, LDHB, ARF5, MPDU1, AURKAIP1, ARPC4, MAP1LC3A, SNRPB, CYSTM1, COX6C, ZNF358, SLC39A3, UQCRQ, ZNF428, TMEM86B, TIMM10, RPL5, DPM2, SELENOW, SLC25A10, VPS33B, SNRPD2, RPL29, COX6A1, S100A11, TRAPPC2L, NDUFA6, TMEM238, DCXR, MRPL43, EIF5A, NAA38, TRPT1, MIIP, COA8, ITPA, SF3B5, CETN2, ATP5F1E, RHBDD2, CCDC124, SLC25A1, RPL13A, FIBP, ETFB, DYNLL1, SDHA, POLR3K, ZNRD2, IFI27L2, CHCHD2, LSM4, SDSL, DPP7, USE1, SNRPG, BOP1, PGLS, PUSL1, HGH1, COX7A1, CHD4, SCNM1, MRPL17, BLVRB, C2orf81, CCDC107, MRPL12, PYCR3, POP5, PFDN6, PAOX, MIEN1, UQCC2, SNRPC, SSR4, ATP5ME, BAD, RALY, UBALD2, RPS20, THAP7, WDR18, TBCB, SWI5, NDUFAF8, ARMC5, TIMM8B, TSTD1, RPL27, NAA10, GUK1, SMUG1, NUDT8, RPLP1, POP7, PSMB6, PSMB3, MTX1, PA2G4, COA4, COX5A, BABAM1, EIF3K, ORMDL2, CHCHD6, CBR1, CTU1, CBY1, STX8, RPS15A, PFDN2, COX7B, RPSA, VPS4A, GNPTG, GMPPA, MSRB2, COMMD5, TST, AKR1A1, NDUFB7, RPL37A, RPL32, RHOC, MPG, DDAH2, POLR2F, TMEM219, ATAD3A, MRPL41, ADAT3, NT5C, POLR2G, MRPL58, RAB13, BRMS1, ROGDI, GSS, PRPF31, TRAPPC1, BUD31, RRP9, DPM3, RPL38, NDUFAF3, TMEM205, RPS7, PSMA7, GIPC1, MRPL40, NME4, SF3A2, TPT1, ZNF511, COMMD7, SEC61B, NENF, NOP10, SNU13, RPL24, ETV2, CTU2, MAGEF1, DYNLRB1, NELFE, OCEL1, PYCR2, NDUFS6, MRPL52, BLOC1S1, TMEM134, HBA2, CHLSN, CCDC85B, MRPS15, ELOF1, SRA1, NDUFS7, MRPL28, UBE2M, EXOSC5, HRAS, MRPL47, MYDGF, COA3, FAM50A, CD320, ATP6V0B

Column: mmc5.xlsx-brown_genes-CEP68
Genes (897): PREX1, ATP2B4, LZTS1, HEY2, TMEM47, TRPC4, INPP4B, PLEKHG1, RASGRP3, ZNF835, FAM13C, KANK3, COL4A2, SEC14L1, CHST7, SLC45A1, PITPNC1, GIPC3, GRB10, TINAGL1, VSTM4, EDNRB, ZDHHC14, NOD1, MYO5C, FAM167B, LPL, PDE8A, PEAK1, GJA4, AQP1, CLEC1A, LAMB2, NYNRIN, SRGAP2C, TSPAN14, SLC35F1, SP6, MAP2, SYNE3, RGS7BP, RFLNB, MPDZ, ZNF502, VWA1, PEAR1, DUSP7, NFASC, RGMA, EBF2, PDCL, LHFPL6, GIMAP4, S1PR5, GPR3, ATXN3, PHLPP1, LDB2, FAM110D, A2M, CD36, GJC1, MAP3K6, EPHB4, NR5A2, MYADM, PRDM11, NEURL1B, AFAP1L1, ZMIZ1, GARRE1, IRAG1, ZNF660, VIPR1, LTBP2, SPRY4, KCNC4, GNA14, SLIT3, LNX1, SOX13, CASQ2, KIF26A, PTK2, MYH10, SORBS2, SH2B3, OR51E2, GDF6, TIMP3, CPED1, PARM1, ARHGEF7, KANK4, ECRG4, USHBP1, RPGR, MCAM, HDAC5, C20orf202, CYGB, KLF9, RILPL2, PDE2A, SEMA6D, TLE1, PLN, RUNX1T1, DENND2B, KCNE3, ADCY3, KLF13, LIMS2, TSC22D1, PCDH1, SCN4B, FUT1, ARHGEF15, JUP, KLHDC8A, MYO1B, ARHGAP20, GGT5, CDKN2B, KANK2, PNMA8B, LDB3, PMEPA1, EFCC1, ANO3, SVEP1, SEMA6B, RFTN1, FMNL3, STK10, TTYH2, NUAK1, IL3RA, MOCS1, KIF3C, ZNF366, RASSF2, SMAD6, LIX1L, SH2D3C, NRROS, FOXO1, DOCK9, CCM2L, CDK2AP1, PRSS23, MCF2L, PTPRB, NXPH3, MCTP1, PLPP1, PRAG1, PODXL, SLCO1C1, SHE, CSRP1, SHANK3, MPZL2, TECPR1, ITPRIP, RBPMS2, GIMAP6, FGFBP2, RARG, CHSY3, GJA5, RASA4B, LAMA2, ATP8B1, LRRC8A, NIPSNAP3B, VASP, KCTD15, TMEM150C, SPAAR, MYOCD, SRL, SLC20A2, PIK3R3, GPRC5B, TBX3, GRPEL2, SYN3, HMCN2, FAM219A, HEPH, ITM2A, HOATZ, RGS3, FYN, RHOJ, GJA1, CCDC102B, ZNF521, SLC12A2, CSRNP1, OLFML2A, RASL12, ARHGAP6, CMTM5, BMX, CNRIP1, PHF2, FLNA, JCAD, TBCD, GPIHBP1, LMO2, FLT1, GUCY1A2, THSD7B, SHROOM4, TPM2, CLEC14A, MAP4K4, KIF17, TLE2, AP3M2, MYH11, PRND, ZBTB46, ICAM2, ESM1, MSX1, SOX17, ROBO4, CAVIN1, RGS6, ENPP2, ATP1A2, GALNT18, HYAL2, EBF1, ARHGEF26, PIWIL1, DENND2C, FLI1, PCDHAC2, NOL4L, MYOZ1, CLEC3B, RELL1, LAYN, CALD1, ELMO1, DENND3, GFOD1, CSGALNACT1, HMBOX1, MFGE8, F2RL3, CBLB, KCNAB1, ST6GALNAC3, P2RY1, CEMIP2, GNG2, HMCN1, EPHA3, SASH1, TBXA2R, GFOD2, RAPGEF3, DCHS1, CDC42EP3, ARHGEF2, APOL5, THBD, ANTXR1, RAPGEF5, FAM43A, DDR2, CCN2, C7, CAVIN2, KCTD10, GRIK3, ROBO2, GABRD, LINGO1, CNTN1, CALCRL, RGCC, HDAC7, KCNJ8, PLEKHH3, TAMALIN, APLNR, TNFAIP1, ADARB1, PCDH18, CYRIA, ZSWIM4, ELN, PLEKHA4, TACC1, BOC, MSRB3, ANKRD50, SH3PXD2A, ARRB1, VSIR, CPNE2, SPRY2, SPRY3, RAET1G, ZNF792, CDH5, ZNF578, SYNPO2, ACKR5, DLC1, BCAM, GPR146, GPR161, NFATC1, FCHSD2, COL4A1, KCNN2, CALHM2, SLC44A2, MTARC1, FHL5, RFTN2, SNED1, LMOD1, ANGPT2, NEXN, LOXHD1, ADGRL3, CFAP161, HMGCLL1, PRKCH, HBEGF, FZD7, SMAD1, MARK1, HHEX, VWF, KALRN, FAM107A, TRPC6, PASK, SKI, MTSS2, GNAI2, UACA, DLL4, DUSP22, NAP1L5, BTNL9, PCGF2, PDE4B, ZNF677, PCDH17, RASGRP2, SLC6A1, TMEM233, HAPLN2, PINK1, NAV1, ADAMTS7, FAM163A, INAFM2, CYBRD1, SH3BP5, ADGRA2, TMEM88, DLL1, EXTL3, THSD1, ITGA7, NID1, PALLD, UNC45B, RTL5, CHD3, MEIS1, TMC7, DIPK2B, TP53I11, MEF2C, RGL2, GDPD2, TBX2, ANO2, HTR1B, STIM2, GALNT15, ADGRL4, MAP3K3, GUCY1B1, EPAS1, CCL14, MYLIP, DCLK2, PDE7B, SIPA1L2, NPY5R, KLHL23, EFNB2, ZFP92, EXOC3L1, TNS2, PLCG1, PLEKHG5, DKK3, ECE1, FAM131B, DAB2IP, TIMP2, TSPAN18, TRIL, CDH13, CDH24, PRRG3, ITGA8, COL14A1, ZNF750, RASA4, SYDE1, SPARCL1, TIPE1, CALM1, C9orf153, PIEZO2, PDGFB, PPP3CC, LGI2, ANGPT4, RBP7, TMTC1, ANO1, TNXB, IPO11, OR51E1, PRDM1, PLAT, OAZ2, RAMP3, CHST15, PALD1, GIMAP7, SOCS2, LRRC10B, NRARP, MMRN1, LRRC4, CASKIN2, LATS2, PXDN, STARD13, FRMD8, CCDC85A, FAM162B, ZNF641, RASGRF2, SELENON, NOTCH1, SMAD7, DHH, PLXNA2, SMTN, FRY, MSN, DGKE, PRR29, THY1, ZFPM2, VCL, NOTCH4, KCNN3, PPP1R16B, MMRN2, CACNA1C, FKBP7, CTNNB1, NPY1R, RBMS3, CAND2, RXFP1, PPM1F, DNASE1L3, PIK3C2B, DYSF, FGF12, INMT, TMEM184B, CTNNA3, JPH4, KIAA0040, INSR, UNC5B, PROB1, RP1L1, LBH, ZBTB16, HECW2, TCF7L1, KLHDC8B, ATP1B2, FGD5, S1PR3, ARHGAP17, SLC5A4, NIBAN1, DOCK6, ACTA2, ACE, UBTD1, SEMA3F, ARVCF, CEP112, PLPP3, FAM241A, TIMP4, GIMAP1, MYO1D, GIMAP8, EDNRA, APP, ZCCHC24, IGFBP7, SEMA6C, CETP, F2R, ATP8B2, MRTFB, FEZ1, AGPAT4, DUSP1, TIE1, KCNJ2, VASH1, HDGFL3, ADGRF5, LDLRAD3, AGFG2, SAMD14, IRAK3, KLHL33, ARHGAP23, PXDNL, HOXD9, MATN2, GASK1B, S1PR1, RHOB, ZBTB47, RCSD1, LIPE, RFPL3, CHRM3, GALNT16, CD34, AOC3, FLT4, MAML3, TMC1, SLC10A6, CPNE5, IL33, TTLL10, CASP10, ABCC9, ADAMTSL2, TMEM255B, EPB41L2, COL15A1, PAMR1, RERGL, ENTPD1, ITPKB, PABPC4L, CBFA2T3, BLMH, RASSF3, FES, NKD1, ABL2, AK1, SH3BP4, PDLIM7, AGTR1, ADCY4, BAHCC1, ZNF71, LMTK1, P2RY8, POPDC1, LRRC55, MICAL2, KCNK5, CYYR1, PLS3, ADRA2B, JAM2, PECAM1, IFITM2, PKN3, NR2F2, LRRC8C, FBXL7, SPRY1, EML1, SLCO3A1, DOCK1, STARD8, PCDH12, DNM3, PTPRE, CFAP74, EMCN, PABIR1, FBLN2, CXXC4, INPP4A, C2CD2, NOVA2, FILIP1L, RAPGEF2, COL21A1, KIRREL1, PTPRG, ADPRH, PEA15, GRIP2, NRIP2, SEMA3G, TAOK2, NHSL2, INPP5A, SULF1, HSPG2, POPDC2, IQSEC1, FZD4, ESAM, NRP1, INHBB, NR2F1, ZNF662, LHX6, LDLRAD2, FILIP1, CYP4X1, HIP1, THSD7A, ITGA1, SELP, PLXND1, TGFBR2, DYNC1I1, CD93, C3orf70, PDE3A, PARVA, NDST1, TRERF1, GSN, CDC42EP5, RAB44, ZNF362, SCN4A, TCF4, CNTN4, SLCO2A1, ENDOU, SLC1A4, HSPA12B, RABGAP1, PRMT2IP, HRC, UNC5C, ACVRL1, BMP5, RGS5, HDAC4, NOSTRIN, HVCN1, SWAP70, TMOD2, TJP1, DISC1, MAP1B, NDRG2, C1QTNF7, ANGPT1, DCLK3, ST3GAL2, ETS1, KBTBD13, RNASE1, SATB1, TMEM204, FBLN5, OTUD7A, GNG7, NOTCH3, WASF3, TPSAB1, ELK3, MCC, MANSC1, MYOM1, PKD1L1, RASAL2, FGF13, MAP1A, BMERB1, PGM2L1, CD1D, SH3TC1, DGKH, EMP2, ARHGEF17, GATA2, CRACDL, KIF5C, KCNE4, FAM124B, STARD9, LAMC1, PPP1R12B, PDGFD, ADRA1B, HDC, PALM2AKAP2, ZBTB8A, EHD2, ZNF532, SV2C, SEMA4C, CPAMD8, AGO2, MAGI1, ARL15, RNASE10, DGKD, N4BP3, SPARC, SLC38A11, SLC22A23, PRDM16, PDE5A, ENG, BMP6, EHD4, STEAP4, CTIF, FAM9C, NHERF2, ARHGEF6, C1orf198, AFAP1L2, RAPGEF4, SH3TC2, EFNB3, LARGE1, TAL1, FKBP1C, MGP, EMP1, ITGA6, INKA2, MYCT1, TMCC3, FXYD6, CBX2, EPHX4, HOXD8, SEPTIN8, C5AR2, ZEB2, PLCL1, NEDD9, PPP1R13B, ZNF454, FKBP1A, TANC1, ZNF30, TDRP, NGFR, CMTM8, ABCG2, LXN, DAAM2, RPS6KA2, TCF21, NAALAD2, ARHGEF25, CSPG4, ARHGAP31, KDR, HEY1, PGM5, ERG, PLVAP, ZNF34, JAM3, HID1, GYPE, NOS3, IFITM3, HHIPL1, TMOD1, GPR176, SLC23A2, TRPM6, KLF2, DNAJC18, KDM4E, NES, PLK2, HEYL, ANGPTL2, ZEB1, ZFTA, TSPAN7, MVB12B, PTPRR, COL18A1, GPR21, RXRA, RARB, GRAP, TESK2, APBB2, NFIB, MAP4K2, ZNF423, PGR, ATP2A3, ARAP3, SNRK, CDK17, MYCN, RAMP2, TEK, LAMA4, GPR20, PIP5K1C, MPRIP, CSRNP3, GPR4, PALMD, TMEM131L, REM1, STC1, MTMR9, TACR1, RASIP1, LRRC70, MYLK, CDKN2D, SOX7, CALHM5, BCL6B, SCARF1, HLX, APOLD1, RSU1, RHBDL3, PRKG1, SYNJ2, MECOM, PDGFRB, FOXD2, ASAP1, SPRED2, CARD8, MAPK3, MTUS1, HIGD1B, GRK5, ITGA9, ADCY1, LAMC3, LRRC32, JAG2, NMUR1, MEF2D, GNAI1, EHD3, CCN3, CYTH3, BTBD3, EOGT, DUSP6, EBF3, EXOC3L2, JAG1

Column: mmc5.xlsx-green_genes-PPP1R14B
Genes (699): NBDY, RFC3, LOXL1, PKMYT1, RUMY1, HPDL, MAGED4, AMH, SUN3, CNN2, CPAP, TEX29, MARCO, KREMEN2, PCNX1, IRF2BPL, TIMP1, MYBL2, RCC1, ADAM12, SRPX2, PPIC, KIF15, MAGOHB, CCNA2, ANXA8L1, PLAUR, C2CD4A, TXNDC17, CDC6, SYT5, DBF4, EPHB2, CALB2, KRT79, LMNTD1, CELSR3, PLAC1, CCDC138, CDT1, SLC27A4, ZNF853, ZNF695, AIM2, TOP2A, RHNO1, DMRTA2, RAC3, CENPK, MELTF, IL31RA, SERPINB3, EXO1, CBS, PIMREG, FOXG1, XYLT1, RECQL4, NCAM2, SMIM10L1, NUFIP1, TEX48, LHB, ST6GALNAC5, EME1, DEPDC1B, TLL2, CACNA2D4, ANLN, SACK1C, NTMT2, ANXA8, VSIG10L, UNC13D, ANXA2, KIF23, HMGB3, SCG2, ICAM5, GNG4, FZD6, GTSF1, KPNA2, SNW1, RIBC2, TLX2, EPO, FAAP24, CCNB2, TM4SF19, PTX3, ALCAM, PEDS1, SLIRP, RAD51AP2, ERCC6L, HSF2BP, CA14, ZNF703, NIPAL4, POPDC3, KIF4A, COL7A1, CDCA3, ARL4C, DYRK4, NAV3, FAM120C, NTRK1, CDCA7, PRAC2, ENTHD1, PAX3, TEX19, SUV39H2, LCTL, ITGA2, TRAIP, NINJ2, CENPH, CFAP45, MKI67, LOXL2, KNSTRN, SACK1A, KCNJ6, KIF18A, FOXM1, P4HA3, CDK5R2, MX2, SPRED3, DNTTIP1, ZNF280A, FBF1, DNAL1, KCTD17, COL6A2, E2F1, H2AX, FNDC5, MED6, C10orf90, MAGEB2, NEIL3, MARS1, FTSJ1, PRAF2, NTF4, MED20, SUV39H1, LRFN4, SLC1A5, ALYREF, PAQR4, TDO2, TMED10, FOSL1, OXTR, MPP2, TUBB3, PI15, CDKN3, G2E3, SIX4, SYNGR4, FANCM, FSD1, SHISA8, SHCBP1, NTRK3, CERCAM, RCN3, GGCT, LIMK1, ASPHD2, P3H4, CPOX, DDIAS, JDP2, ERFL, SETDB2, PTGER2, CDC45, SPTLC2, PLTP, GPR19, CENPM, MISP, PQBP1, FZD2, MOCOS, TGM4, COL6A1, EFNA4, CRYBA2, CGB8, QSOX1, PPP2R2C, CALY, R3HDML, ODAD2, GLA, CILP2, NID2, RMI2, LGALS1, GBX2, EZH2, HMSD, VIPAS39, TCF7, EPOP, TRIM62, OLFML3, HMBS, WNT7B, P3H3, STX1A, PRKG2, CDK8, GABRQ, FBH1, GALR2, HACD1, SEC14L2, FNDC3A, MTFR2, FKBP10, RBCK1, GFPT2, STYXL1, SPHK1, RHBDL2, MARCHF4, STK31, HOXD13, SLC38A5, FAM133A, SLC6A9, MYO10, PLK1, ADAM8, SPC25, SGO1, CALHM3, SLC29A1, CIDEC, UCN2, PDGFRL, COLGALT1, COQ2, GDAP1L1, UBE2T, CCL11, DLST, C20orf141, GDI2, OIP5, PID1, RUMY4, NCS1, HS3ST3A1, ASF1B, GLI2, INSL5, PLP2, ARSI, PDCD2L, ZNF474, BEND6, HASPIN, EFNA5, C11orf86, FBXO43, CTHRC1, SACK1D, IGF2BP3, SLC12A8, PLXNB3, DLL3, GARS1, MTHFD2, KIRREL3, HMGA1, PRKCA, STK32C, TRIP13, NECTIN1, CKAP2L, PON2, PLOD1, CSAG3, CBLC, NKX6-1, CREB3L1, CDH18, PCLAF, SPART, C1QTNF6, ABCF2, BAIAP2L1, TIMM8A, BUB1, CSAG1, MC4R, TUBA1C, SERPINF1, BTG4, TK1, COL11A1, IL11, SMPX, ZC3H13, TPX2, CCNE2, GPR173, SMIM45, HTATIP2, KCNH3, TSEN15, UBE2C, CHEK2, CCNE1, OR1F1, NCAPH, HOXD12, BUB1B, GPR45, NPM3, TTLL5, TTK, NME1, CCDC137, NUF2, TRIML2, IMPDH1, PPP1R27, PTTG1, JPT1, CDKN2A, PDIA4, MPP4, HROB, LAGE3, PLCXD1, ADCK1, EEF1AKMT4, NCAPG2, PTPRN, RAD51AP1, ACSL4, CCNF, NUMBL, CNGA3, AMMECR1, NKX3-2, ITPKA, GPRIN1, SLC17A9, RAD54B, CHAC1, PHLDA2, APOBEC3B, SYN1, OR2B6, SPRR2A, UBE2S, RAD54L, KIFC1, G6PD, MAGEA6, HTR3E, PTPRH, GIP, TMEM221, HYAL3, DMC1, PIF1, SIPA1L1, MUC12, ORC6, MYO1A, PIGW, PRR11, TEAD4, AUNIP, PSD, IQGAP3, MCM2, FABP5, FRMD6, ALPP, RCOR2, DEPDC1, CKM, C19orf73, MEIG1, PPEF1, SKA1, FANCA, USP11, ADRA1D, ETV4, ART4, ASIC5, S100A4, AVEN, CHRNA5, PPID, PI3, SP9, ACTBL2, LMNB1, TOMM40, HJURP, DCAF4, HOXA1, WNT5A, TNFRSF19, ADAMTSL5, PNMA1, CCDC34, SMARCA5, BASP1, NEK2, GYG2, HPRT1, RPP40, FBN1, KIF2C, SPSB2, MAGEA3, RCBTB1, GSDME, BCL2L12, NDC80, PCOLCE, WNT3, HTRA3, MEIS3, IL37, GATA4, PMAIP1, ITGBL1, ESPL1, DAW1, TNNT1, GPR78, LYPD3, SPEG, MAST1, COPZ2, ARHGEF19, MAGEA12, TAC3, IRGM, CENPE, ITGAE, MRPS24, PLOD3, ZIC1, CGB7, ANKRD18B, AHSA1, STIL, KAZALD1, FOXL2NB, ZFHX4, APEX2, CKAP4, PAX6, VGF, SYNGR3, ZIC2, CKS2, CAPZA3, ANGEL1, ROPN1, NR1I2, CMTM3, FRMD5, RRM2, TONSL, TUBB2B, COG3, BRCA1, SSC5D, STEAP3, MAD2L2, RAB9B, RANBP1, NPW, SAPCD2, RRBP1, GPR137C, GDF11, CAMK2N2, ASIC1, SPC24, TROAP, HYCC1, YKT6, RPL39L, SLC43A3, DPF1, KDELR3, NLRP10, KLRC2, STPG4, SERPINH1, POMT2, SEMA3A, TMEM158, SRRM3, ASTL, RIMBP3C, DQX1, WDR62, IFT43, FAM111B, KIF20A, FBXL13, SKA3, CD300LD, CENPF, CARS1, SSC4D, BNC1, DONSON, PDCD5, CRABP2, RAD21L1, EBP, EIF2S1, ROS1, WFDC3, MCM7, CLIC3, FSTL5, E2F7, RTBDN, MFAP2, GRIN2D, SEC13, STMN1, NKX2-5, GARIN2, GPATCH2L, PKP3, HAUS8, PORCN, TMEM244, ARHGAP11B, AURKA, TENM3, NKX2-1, ISL2, ITGA10, CDC25C, COL10A1, GABRG2, GFY, FANCD2, CENPI, KCND1, RDM1, SRM, RUNDC3A, PSRC1, MCIDAS, CCDC71L, AMZ1, CHAF1B, C21orf58, GPR158, BACC1, RUMY2, EXT1, DLGAP5, HMGA2, TEDC2, TBX18, GPC4, GSTZ1, SSTR1, P3H1, TICRR, CENPW, IGDCC4, PBK, NCAPG, MFSD2A, RFC4, IGF2BP2, OTX1, UHRF1, GPALPP1, STRA6, LBX1, POC1A, BIRC5, MLLT11, RAD51, POU3F2, SRPK3, RUMY3, PITX3, SLC28A3, PYCR1, CDC20, CHST6, CATSPERQ, GTSE1, NTNG2, CDC25B, YIF1B, SPATA21, NUDT1, CENPA, SALL4, KIF18B, RAB3B, MELK, KIF14, TMEM165, PSMG3, NPTXR, PPP1R3F, PARPBP, DRP2, CDCP1, PYGB, ZIC4, GNB1L, INHBE, L1CAM, GNB3, RIN1, PSEN1, CLMP, SERPINB4, NPFFR2, HMMR, TTC6, H2AZ1, RGS17, NUDT11, B4GALT2, COL12A1, MBOAT7, GINS2, YARS2, RIPK2, C1QTNF12, PSAT1, TCOF1, MCTS1, CEP55, NEK9, MRC2, SPOCD1, MYL10, CDC25A, KRT78, PRSS21, ASPM, ALKBH1, RPL22L1, CYP11A1, SPMAP2L, SPANXC, AURKB, SLC52A2, RBP1, SEMA7A, CDCA5, CATSPER1, CDCA8, RANGAP1, CDK1, C14orf132, ULBP2, TACC3, CCNB1, TLX1, KCNG1, CCDC33, S100A5, SLC35E4, POLQ, E2F2, MYBL1, LYPD1, MAGED4B, SHOX2, CCNA1, ALG3, PRRX2

Column: mmc5.xlsx-greenyellow_genes-C7orf61
Genes (134): UBL4B, KIR3DL3, CFAP107, ADGRD2, MORC1, C8orf74, OR2H2, SLC35G5, CELA2A, FNDC7, ZAN, GARIN1B, AIPL1, ACP7, DRC5, GABRA6, BRDT, C20orf203, CEACAM20, GNRH2, FAM170A, RIPPLY2, APOBEC1, TSACC, GALP, TMPRSS7, SERPINB13, TSGA10IP, KHDC3L, TEX53, ECE2, GAGE10, IFNL2, AQP8, SPDYC, ETV3L, RSPH10B, CYP2F1, FGF3, OR10H1, SPEM3, MOBP, CA7, GALR3, PSG6, RNF222, TGM6, EXD1, CLPSL1, RAX, CCDC63, FBXW10, NLRP7, MEIOSIN, EFCAB8, NCAN, LPO, CTRC, CRYBA4, ACER1, RGR, SLC5A5, BPIFC, KRTAP5-4, KRT35, SPMAP1, TMEM239, MYL7, OR11A1, NLRP8, DAZL, PSG1, PSG3, VHLL, CHP2, ADAD1, PSG11, NPSR1, PRR30, DKKL1, OVOL3, CA6, C16orf78, CHCT1, SH2D6, ZSCAN10, CEACAM16, DPEP2NB, PKD1L3, BPIFB4, PANX3, OR10A2, DNAH3, NLRP5, POTEM, BARHL2, LRRC74B, C1orf167, MAP3K19, ZPBP2, LRTM2, IFNL1, TEKT5, IRGC, PRSS55, DNAI2, SEPTIN12, C1orf146, OCM, CLCN1, TMEM114, RPL3L, SMIM33, NT5DC4, HHIPL2, PLA2G2F, OTUD6A, PRKCG, NANOS2, CABP5, AMHR2, ZC3H11D, CNBD2, OR2M3, VWA3B, NOBOX, DDX4, CHST5, FOXR1, SUN5, KASH5, RBPJL, CIB3, ACTN3

Column: mmc5.xlsx-pink_genes-PYCARD
Genes (483): KCNA3, CASP5, GPR171, DOK3, GZMM, PARP14, CEACAM21, WDFY4, UCHL1, ZBP1, TRANK1, CX3CR1, CD6, CSF2, MYO1F, SAMSN1, ACP2, TMEM156, DNAJC5B, ZNF683, TKT, SIPA1, CCR5, APOBEC3H, C16orf54, CD3E, FCER1G, CD244, OTULINL, SIGLEC10, UNC93B1, RFX5, NPC2, P2RY12, SYNGR2, OAZ1, BID, DUSP2, CD8B, LYZ, IL24, NCF4, TMIGD3, PTCRA, ACAP1, CD14, CST3, TMC8, SSTR3, RESF1, GHRL, FOXP3, ASCL2, TESPA1, PTPN7, ARRDC5, PILRA, CORO1A, ERC2, IL2RA, C1orf162, TRPM2, SELPLG, C19orf38, HEATR9, APOL6, SH3BP1, FBXO6, CCR4, EBI3, TWF2, IL2RB, CNTRL, ARHGAP22, MAP3K8, GTSF1L, CYLD, PIM2, NLRP3, DOK1, VMO1, CTSZ, TLR1, IL15RA, TRAF1, RHOH, TOR2A, MEI1, CCM2, VAMP1, BTN3A3, DOK2, RUFY4, CXCR6, CYB5R4, TMSB4X, LSP1, GRK3, SASH3, FGL2, CD302, PARP8, CMC1, TTC39C, S1PR2, BTN2A2, CXCL13, CIROZ, CYTIP, CD52, LGALS9, LTB, SCML4, TNFRSF9, SLC25A19, ABCA7, CNPY3, GZMK, IKBKE, FDCSP, LST1, ABRACL, MS4A7, HTRA4, SLA2, DEF6, CASP4, MPEG1, APOBR, CPA2, C19orf84, TRAT1, MR1, STAC3, CYTH4, TRIM14, PDCD1, OASL, TBC1D10C, F13A1, APOBEC3C, DESI1, CCL3, HLA-DOB, ERAP1, LAIR1, CXCL9, HK3, EFHD2, TNFSF13B, HAMP, SLAMF8, NLRC3, POU2F2, SECTM1, RTP5, SLAMF7, FTL, FNBP1, PARVG, SLC68A1, XCL1, VAMP5, MCUB, SEPTIN1, IRF4, RPS6KA4, CCL5, CCDC88B, ISG20, ADAMDEC1, IL26, NKG7, TYROBP, CST4, PSMB9, ME2, TMEM150B, SNX20, SLC39A11, TRIM21, CRYBB1, GBP5, ALOX5AP, SLAMF1, LILRB4, SLAMF6, HLA-F, GBP4, GMFG, EOMES, PARP9, KCTD12, SAMD9L, GPR34, CCL4, S1PR4, STK17B, RNASE3, DTX3L, ZBED2, DOCK10, IRF8, SYK, CLEC4A, ASB2, SOWAHD, IL27, IRF5, GNB4, RGS10, NAGPA, TOX, SLC25A22, GIMAP2, CYBC1, CASS4, CYP2S1, P2RY6, KCNN4, IKZF2, NINJ1, IKZF3, REEP4, RGS19, EDEM2, NOD2, ITGAL, FPR3, CALHM6, LILRA1, LPXN, BAK1, PSMA5, ARHGAP9, JAK2, CSF2RB, JAK3, HLA-A, GPR84, LY96, CORO7, CD2, EMP3, TRIM69, DPYD, CMKLR1, SIRPG, BCL2L14, C1QC, SIGLEC11, NAIP, ZBTB32, PTPN6, ITGAX, PTGER4, LY86, BMAL2, CTLA4, FCGR1A, SLFN12L, LTA, P2RY13, TLR4, LAG3, IL17RA, C1QA, TOGARAM2, MTMR8, LRP8, HSH2D, GPSM3, GZMB, BCL2A1, IL21R, PLCB2, C1S, SNAI3, GLIPR2, LAP3, NXPE3, C1R, PLA2G2D, AKAP5, DUSP10, ADCY7, NEUROG3, RAC2, KCNK6, ST8SIA1, TBX20, FCRL3, SLC2A6, CLEC2D, P2RY10, GPX1, GAB3, RGL4, CSK, CD48, CST7, GMIP, FKBP15, SH2D2A, POU2AF1, ANKRD44, PPP1R18, BATF, ZDHHC18, HLA-E, ERMN, RHBDF2, CARMIL2, IFNG, LILRB3, CD5, PPM1M, PRAM1, UCP2, NFE2L3, ZNF438, CCL25, TRAF3IP3, DNASE2, IL23A, ARAP2, IGFLR1, PSAP, APOL3, EVI2A, ARRB2, CABLES2, CARD9, KCNQ2, CMTM7, APOC1, IL21, ICOS, TIGIT, ZAP70, APOE, SP140, PCED1B, TNFRSF17, VAV1, CD247, HAPLN3, C1orf54, NCR3, SLCO2B1, CD3D, ADGRE1, LIMD2, OPRL1, ANKRD22, RHOG, FASLG, KRT36, TTC24, FCGR2B, SIT1, PSME2, MFSD1, AIF1, HPS5, TTC16, SAMD9, DCBLD2, RBM38, GZMA, CD74, CLDN1, SH3BGRL3, PLCXD2, HM13, CSTA, JAKMIP1, RASGRP4, PLXNC1, DTX2, FCHO1, PTPRJ, CNIH2, LAT2, UBASH3A, CD96, TNFRSF8, ZMYND15, IFI35, IL12RB1, CD38, FMNL1, TIPE2, BTN3A1, WNT1, LAMP3, CCL4L2, PARP11, LCK, PLAAT4, CD226, WAS, TREM2, PYHIN1, RNF213, CTSA, GPR18, IL18, CEBPA, XCL2, FERMT3, APOBEC3G, PIK3CG, PSMB10, RASAL3, TNFSF8, TOR3A, CD8A, LRRC63, SFMBT2, CD72, RHOF, ELAPOR1, DENND1B, MYB, ITGA4, FKBP11, PDE6G, CXCR3, ANOS1, RNF175, GPR174, TYMP, DGKA, RHEBL1, CSF3R, IL2RG, KIAA0930, CTSW, LYST, GNA15, KLRK1, SPI1, ZNF385A, MAP4K1, OSCAR, PLEKHO1, DPP9, TRAF2, ARHGAP25, TRIM22, TM6SF1, ARHGAP45, CCDC42, RNASE2, HLA-DMA, CD27, C1QB, GPR68, CARD16, LY9, PSTPIP1, GPR132, DTHD1, IRF1, SH2D1A, IL18BP, CCDC69, GFI1, GZMH, CSF1, GBGT1, COTL1, NELL2, FUT7, CRTAM, HPSE, HLA-DPB1, PSMB8, BIN2, NCF1, MYO1G, CD37

Column: mmc5.xlsx-purple_genes-REV1
Genes (383): MRPL46, FRA10AC1, AASS, ABHD18, ZNF69, ZNF808, INPP5B, KCTD7, ZNF589, OBSCN, PLEKHH1, ENOSF1, SUPT20H, CDHR3, MLLT10, ZNF141, ZNF596, ZNF397, NFATC2IP, UBN2, TIMM23B, BBIP1, MSL1, SMIM17, IFT81, ZNF565, ZNF621, ZNF846, ZNF326, PGBD4, SPIN3, ZNF84, ZCCHC8, ZNF862, MKNK1, USP49, PMS1, MLKL, ERMARD, ZNF493, CARF, ZNF169, MTRF1, ZFC3H1, NOXRED1, NBPF9, RCOR3, PCSK7, AKAP8, ZBTB25, ADSL, LRCH3, NR6A1, CACNB2, LUC7L2, CPSF7, ABCA5, TCEANC, ZNF333, ZNF540, ZNG1E, SYNGAP1, SCHIP1, METTL17, SLC2A11, TRMT9B, MTMR11, NUP42, ZNF417, ZNF605, BTAF1, ZNF135, TUT4, NBPF12, NUDT6, ARHGEF33, ZNF471, ZFP62, NBPF15, CYB5R5, ZNF573, ZNF160, FYRD1, ZNF793, C15orf40, FBXO9, NAA16, CEP192, TNRC6A, PCID2, POGZ, ORC2, RNPC3, ZNF66, MYSM1, SRSF11, TRIM66, ZNF224, ZNF207, TUG1, DGCR8, USP45, CATSPERE, C12orf76, EFHC1, TBP, DEFB131B, C9orf72, ZNF75A, MLLT6, NEK3, WDR73, EXOG, CCDC82, USPL1, SRSF5, GPCPD1, CEP152, TEFM, DZIP1L, ZNF780B, TRMT10B, HNRNPH1, ZNF75D, CREBZF, CTC1, KANSL1, CCAR1, NDUFAF7, FANCL, TENT4A, ZNF708, WDR88, MLH3, ZNF418, ZNF449, MARK3, PCF11, SUPT7L, ZNF577, TUBE1, ZNF506, FLCN, GABPB2, METAP1D, DIP2A, CDK13, NXF1, NUDT13, ATG14, SLC3A1, PHLDB1, SRSF2, NAPB, NBPF11, PTCD3, CSNK1E, PAXBP1, PROSER3, SLTM, RBM33, VEGFA, SECISBP2, EDRF1, CEP135, N4BP2L1, TENM1, ANKAR, ZNF763, RBM26, SMARCE1, ZNF226, CFLAR, ZNF701, NBPF10, TYW5, ZRANB2, GATAD1, RBM25, B3GALNT2, S100PBP, ZNF599, SREK1, TTC17, DDX17, IRAK4, RBBP6, SH3BP2, ACIN1, ZNF382, KIAA0753, PTGR2, ZNF737, ZNF528, SFPQ, ARMCX4, HINFP, PAN2, GOLGA8K, ZNF195, TSC1, INCA1, PTPDC1, ZNF345, ILK, TRAPPC2, DNMT3A, ZNF284, INTU, ZNF211, ZNF665, ZNF594, SRRM2, TRIM52, FUBP1, RRAGB, SRSF10, EBLN2, RAB2B, CEP57L1, KRABD4, PLAGL1, NBPF26, ZMYM6, WDR19, ZNF655, PRDM15, ZNF431, COL27A1, OGT, ATXN7, ANKMY1, ZNF587, ZNF891, LRIG2, TEX52, CFAP70, GTF2IRD2, PRR5-ARHGAP8, TAF1D, ZNF852, AGO4, METTL3, ZNF586, ARMC2, PABIR3, ZNF558, AHI1, UPF3A, PTBP2, RSRC2, SF3B1, ZNF439, CCDC191, ASXL1, ZNF354B, GOLGA8R, CPSF6, TADA2A, CFP, KLHDC1, PAN3, DCAF16, TIAL1, KIN, MDM4, PLEKHH2, IKBKB, LRRC37B, ANAPC4, ZNF154, ZC3H8, HSPBAP1, TTC23L, ADORA2A, TSSK4, RBM45, SPEF2, ZMYM5, DMTF1, MITD1, ZNF606, PRCD, ZNF548, HEXIM2, ZNF445, ZNF761, NR2C2, PUS10, GTF2IRD2B, RNFT1, ZNF519, RBM17, MICA, TECTA, ZNF557, OGA, ZNF182, TRMT13, RNF146, ZNF419, DFFB, PVRIG, PPWD1, SS18L1, ZNF491, ALOX12, CSPP1, ZNF530, ZNF8, SETD5, ZNF91, MED17, RIMKLB, CCNT2, ZNF546, ZBED5, ZNF236, CLK4, ACP6, IFRD1, TLCD4-RWDD3, SNRNP48, DYNC2I1, C11orf42, ZNF785, FAM76B, ZNF550, PWWP3A, ZNF691, KLF8, TTC34, RPAIN, ZNF700, SLC25A36, CFAP69, ZNF234, ARHGAP8, FAM228B, MAPKAPK5, TSSK3, GIMAP5, RBM39, ZNF587B, ZSCAN26, NBPF14, LSM8, ZNF280D, TRIT1, SERPINE3, ZNF529, SAXO6, MOV10L1, CALML4, TLCD5, KIAA1328, ZNF514, SIN3B, DDX5, POLI, XPNPEP3, KRABD2, THUMPD2, ZNF302, PRP4K, PHYKPL, UNKL, PNN, FHIP1B, ZNF736, PPP1R3E, ANKRA2, CFAP92, ZNF248, STX2, MEIOC, GK5, IMPG1, TRMT11, PNISR, PRPF38B, ZSCAN30, PRPF40B

Column: mmc5.xlsx-tan_genes-METTL25
Genes (106): TJP2, H4C11, LRP2BP, MATR3, ZNF564, P2RY4, PRH1, ZNF460, N4BP2L2, OR2T10, RRH, CRYBA1, FAM217A, GNRHR, APOBEC2, SUMO4, TAS2R4, LEKR1, SPMIP2, WEE2, CLDN20, JMJD7, LHX4, MED12L, APLF, ADAM21, FAM186B, EDDM13, OR2A1, CCDC141, H2BC4, H2BC13, RPA4, ANKRD36B, GK3, H2AC13, SPATA6L, IL5, OR2T35, ARL17A, SYCP3, CCDC7, CLDN18, FPGT-TNNI3K, DNAH7, ST3GAL3, MYOC, MMP21, EYS, H2AC8, CFAP298-TCP10L, ARHGEF10, CCDC39, OR9I1, ANKRD36, PTTG2, TOP3B, ETDC, H2BC9, HDAC8, ANKRD36C, TAS2R3, C3orf49, NXPE1, PP2D1, SPATA31E1, SCGB2B2, A4GNT, SPINK9, C11orf65, GLIPR1L1, CC2D2B, ARL13A, PIAS2, CKLF, NBPF19, FLACC1, ULK4, OR2T29, FAM186A, PRELID2, ZNF717, PROX2, ECT2L, COX20, GCNT7, SPINK7, OVCH1, OR52W1, ANKRD61, KIAA0408, ZNF124, OR2T2, LRRTM2, TAS2R10, H2BC8, ZBTB20, SMIM2, ERVW-1, GPR17, NOTCH2NLC, VWC2L, STH, HTD2, LYG2, DCDC2B
